Paper: PMC12887210
Source: Rummagene, which extracts columns of genes from supplementary tables. Genes are given as human symbols even where the study used another organism, and not in the table's order.

Column: JAH3-14-e043711-s001.pdf-4-Genetical_variant
Genes (6): TNNT2, MYBPC3, TTN, MYH7, CSRP3, TNNI3
